Paper: PMC13646245
Gene lists read by software from the paper's tables and supplementary files (Rummagene). Names were converted to human gene symbols, whatever the organism studied; row order is not kept.

Column: 18_2026_6338_MOESM1_ESM.xlsx-Table_S3-Table_S3_Differential_gene_expression_between_APOC1_single-positive_and_other_cells_in_state_5-7_TAMs; 18_2026_6338_MOESM1_ESM.xlsx-Table_S3-Unnamed_7
Genes (86): RPS27, RPL9, MAN2B1, FAU, RPL37, RPL14, RPLP2, RPS7, RPL3, RPL41, RPS15, RPL18, RPS27A, RPL15, RPS28, RPS4X, RPS2, RPS3, RPL36, RPL21, RPL35, NME2, RPL29, RPL35A, ATP6V0C, RPL37A, RNASEK, RPS18, RPS25, RPLP1, RPL27, IFI30, RPL26, RPS14, RPL18A, RPL7A, RPS29, MT-ND1, RPL30, RPL19, RPL23, RPS12, POLD4, MT-CO1, RPS20, MT-CO3, RPS23, RPS16, RPL32, MIF, RPL12, RPL11, RPL22, MT-ND2, RPS19, RPL28, TNFSF13, RPL23A, MT-ND3, MT-ND4, MT-ATP6, RPL10, MT-CO2, MT-ND5, RPS8, RPL27A, RPS3A, RPS11, RPL39, GABARAP, RPS15A, RPS13, RPL38, RPL7, RPL34, TRAPPC5, RPS9, RPL31, RPL6, MT-CYB, RPS24, RPL8, RPL13, RPL13A, UBA52, RPS6
